Source: Rummagene, which extracts columns of genes from supplementary tables. Genes are given as human symbols even where the study used another organism, and not in the table's order.

Genes (9): LAMC2, SNAI1, EDAR, CD36, FASN, INHBB, GZMB, NAT1, CCDC80
Column: tcr-13-04-1904-supplementary.pdf-0-Supplementary

Paper: PMC11082817
